Paper: PMC12745842
Source: Rummagene, which extracts columns of genes from supplementary tables. Genes are given as human symbols even where the study used another organism, and not in the table's order.

Column: ACEL-25-e70347.nxml-TABLE_1-Primer
Genes (12): BMI1, CDKN2A, KDM1B, METTL14, METTL3, MID1, POT1, PRKN, SALL1, SYVN1, TERF1, WTAP
